Paper: PMC7731760
Source: Rummagene, which extracts columns of genes from supplementary tables. Genes are given as human symbols even where the study used another organism, and not in the table's order.

Column: 12864_2020_7298_MOESM1_ESM.doc-14-Name
Caption: zjut proteome, the protein samples were prepared from the mycelium at different culture periods (**3**)  Additional file 1: Supporting information 1: The single colonies, growth curve and active compounds contents in O. sinensis zjut; Supporting information 2 The details of iTRAQ quantitative proteomics; Supporting information 3: The identified results of the samples and DEPs in O. sinensis zjut; Supporting information 4: GO enrichment analysis of DEPs in O. sinensis zjut; Supporting information 5: The proteins involved in metabolic pathway of D-mannital, cordycepin and purine nucleotides in O. sinensis zjut, and purine nucleotides metabolic pathway; Supporting information 6: The metabolic pathways of D-mannose, D-galactose and D-glucose as well as the proteins involved in these pathways; Supporting information 7: The contents of sixteen types of amino acids in O. sinensis zjut; Supporting information 8: The metabolic pathways of the histidine, arginine, phenylalanine and tyrosine as well as the proteins involved in these pathways; Supporting information 9: The proteins involved in the biosynthetic pathway of fatty acids; Supporting information 10: The metabolic pathways of glycolysis/gluconeogenesis and citrate cycle as well as the proteins involved in these pathways; Supporting information 11: The proteins with anti-oxidant activity in O. sinensis zjut
Genes (14): ACLY, CS, DLAT, DLD, DLST, IDH1, KLK15, MDH2, OGDH, PC, PDHA1, PDHB, SDHA, SDHB
